Paper: PMC13718019
Gene lists read by software from the paper's tables and supplementary files (Rummagene). Names were converted to human gene symbols, whatever the organism studied; row order is not kept.

Column: 40364_2026_1036_MOESM1_ESM.docx-3-Antigen; 40364_2026_1036_MOESM4_ESM.docx-5-Antigen
Genes (11): CD69 NCAM1 CD4 LAMP1 CD8A TIGIT KLRK1 KLRC1 PTPRC NT5E CD80
